Gene lists read by software from the paper's tables and supplementary files (Rummagene). Names were converted to human gene symbols, whatever the organism studied; row order is not kept.

Genes (12): CENPW, CENPB, ZWINT, CENPL, CENPC, CENPH, CENPN, CENPE, CENPO, CENPM, CENPA, CENPK
Column: 13027_2024_Article_630.nxml-Table_1-Centromere_protein

Genes (8): CENPM, CENPB, CENPN, CENPW, CENPE, CENPA, CENPH, CENPK
Column: 13027_2024_Article_630.nxml-Table_2-Centromere_protein

Paper: PMC11800463
